Paper: PMC3820957
Source: Rummagene, which extracts columns of genes from supplementary tables. Genes are given as human symbols even where the study used another organism, and not in the table's order.

Column: fmicb-04-00328.nxml--Viral_protein
Genes (5): C6orf47 CD1D CENPV EXOSC1 HBZ
